Paper: PMC3391545
Gene lists read by software from the paper's tables and supplementary files (Rummagene). Names were converted to human gene symbols, whatever the organism studied; row order is not kept.

Column: v1.xml-Table_1-Gene
Genes (20): SFRP1, SLC5A8, CDH1, ID4, HLTF, IRF8, SFRP2, MLH1, RUNX3, SEPTIN9, CXCL12, ESR1, MGMT, VIM, DAPK1, TIMP3, RASSF1, CRABP1, APC, CDH13
